Paper: PMC10806268 (part 56 of 167)
Source: Rummagene, which extracts columns of genes from supplementary tables. Genes are given as human symbols even where the study used another organism, and not in the table's order.

Column: mmc5.xlsx-h_all_v2022_1_Hs_symbols-Unnamed_150
Genes (1292): ABAT, ABCC10, ABCC6, ABCG2, ABCG4, ABL1, ABRAXAS1, ABT1, ACE, ACKR4, ACO1, ACOX2, ACSS1, ACTA2, ACTN3, ACVR1, ADA2, ADAM21, ADAMTS9, ADCY10, ADCY4, ADCY8, ADCYAP1, ADCYAP1R1, ADGRA3, ADGRB3, ADIPOR1, ADORA1, ADORA2A, AGK, AGT, AGTR2, AIRE, AJAP1, AKIRIN2, AKR1B10, AKT3, ALS2, AMELX, AMER3, ANAPC1, ANAPC15, ANG, ANGPT1, ANGPTL3, ANKRD33, ANKRD53, ANKRD6, ANKRD9, ANO1, ANO10, ANP32B, ANXA2, ANXA6, AP1M1, AP2A2, AP3D1, AP3M1, APEX1, APLF, APOC1, APOE, APOF, APOH, APOLD1, APP, APPL2, APRT, AQP1, AQP10, AR, ARF4, ARFGAP3, ARG2, ARHGAP1, ARHGAP11B, ARHGAP35, ARHGEF15, ARHGEF16, ARHGEF19, ARHGEF7, ARRB1, ASAH2, ASGR2, ATAD5, ATF1, ATF3, ATF4, ATOH7, ATP12A, ATP13A2, ATP1B2, ATP1B4, ATP2B4, ATP5F1D, ATP6V0D2, ATP7B, ATP8B3, AURKB, B3GALT1, B4GALT5, BACE1, BAIAP3, BBS7, BCL2, BCL3, BCL9, BCO1, BGLAP, BHLHE23, BICD1, BIN1, BIRC2, BIRC5, BLOC1S1, BLOC1S3, BMERB1, BMP2, BMPR2, BOK, BOP1, BPI, BRCA1, BRD1, BTC, BTG1, C10orf90, C2CD2L, C4BPB, CACNA1A, CACNA1C, CACNA1S, CACNA2D4, CACNB2, CACNG7, CALM2, CAMK1, CANX, CAPG, CARNMT1, CARS1, CASP3, CASP4, CATSPERG, CAV1, CBARP, CCAR2, CCDC40, CCDC57, CCL11, CCL24, CCL3, CCL5, CCN1, CCN2, CCN3, CCNB1, CCNB2, CD2BP2, CD300A, CD3E, CD4, CD40, CD40LG, CD46, CD74, CDC25A, CDC26, CDC40, CDC42EP1, CDC7, CDK1, CDK5RAP3, CDO1, CENPW, CEP104, CEP19, CEP290, CERCAM, CFAP95, CFL1, CFLAR, CGGBP1, CGNL1, CH25H, CHD7, CHEK1, CHGB, CHKA, CHM, CHODL, CHRM1, CHRM3, CHRNA6, CHST10, CHST12, CHST14, CHSY3, CHUK, CIAPIN1, CIRBP, CKAP5, CKB, CKS1B, CKS2, CLASP1, CLCNKB, CLIC1, CLN3, CLRN1, CLSTN1, CMPK2, CNGA1, CNN1, CNN3, CNNM4, CNOT1, CNOT6, CNOT6L, CNR1, CNR2, COG1, COG2, COL13A1, COL3A1, COQ2, COTL1, COX4I2, COX7B, COX7B2, CPNE7, CPT1C, CREB1, CRHR1, CRK, CRLS1, CRP, CRTC3, CRYGB, CSDC2, CSE1L, CSF1R, CSH1, CSHL1, CSNK1E, CSNK2A1, CSNK2A2, CSRP3, CST3, CTBP1, CTC1, CTNNA2, CTNNA3, CTNNB1, CTNS, CTSG, CTTN, CUL4B, CXCL16, CYBB, CYP19A1, CYP26C1, CYP2C8, CYP2D6, CYP51A1, CYP8B1, CYRIB, CYTL1, DAB2, DAB2IP, DACH1, DACT2, DAG1, DAP, DAZ1, DBN1, DBNDD2, DBNL, DCAF1, DCAF7, DCK, DCP1B, DCTN5, DCUN1D1, DDO, DDRGK1, DDX1, DDX11, DECR2, DEFA3, DEFA4, DERL3, DES, DEUP1, DGKZ, DHX38, DISC1, DKK1, DLG1, DLG4, DLG5, DLX4, DMTN, DNM2, DOCK1, DOLK, DPH7, DPY19L2, DRC2, DRD2, DRD3, DRG1, DRG2, DSC1, DSCAML1, DTNA, DUOX1, DUS1L, DUSP1, DVL3, DYNC2H1, DYNC2I2, DYNLL1, DYNLRB2, ECE1, ECI1, ECT2, EDEM1, EDN2, EDNRB, EEA1, EFCAB7, EFNB1, EGF, EGLN1, EGR1, EGR3, EIF2AK1, EIF2AK4, EIF2D, EIF3D, EIF3E, EIF4A2, EIF4B, ELOVL3, ELSPBP1, EMILIN1, EN1, ENAH, ENOSF1, EP400, EPCAM, EPHA1, EPHA2, EPHA3, EPHA4, EPHB2, EPHB3, ERAP1, ERAS, ERBB4, ERC1, ERO1A, ERRFI1, ESYT3, ETFB, EXOSC2, EXOSC4, EZHIP, EZR, F12, F2, F2RL1, F2RL3, FAAP20, FABP3, FAM3A, FAM91A1, FBH1, FBLN1, FBXO4, FBXO45, FBXO6, FBXO7, FCHSD1, FDX1, FES, FEZ1, FEZF2, FGF18, FGF4, FGF9, FGFR2, FGL1, FHL1, FKBP15, FKBP4, FLNA, FLT3, FLVCR1, FN1, FNTB, FOLR1, FOSB, FOXC1, FOXC2, FOXE3, FOXJ1, FOXJ3, FOXL2, FOXN3, FOXO1, FOXO4, FOXP1, FPR2, FSCN1, FSTL4, FURIN, FUT7, FXR1, FZD2, FZD7, G6PC2, GABBR1, GABRA3, GAD1, GADD45A, GADD45G, GALNT11, GALR1, GALR2, GAPDH, GATA5, GATD1, GBA1, GCLC, GDI2, GEM, GFUS, GH1, GH2, GHR, GIT1, GJA1, GJB1, GJB2, GLI3, GLIS2, GLP1R, GLRA2, GLS2, GNAT3, GNB4, GNB5, GNG2, GNG4, GOLGA8J, GOSR1, GPBAR1, GPC4, GPD1L, GPER1, GPHA2, GPR65, GPS2, GPX1, GPX8, GRB2, GREM1, GRID2, GRIN1, GRIN2B, GRM5, GRP, GSAP, GSK3A, GSK3B, GSN, GSTA4, GSTM2, GTF2A1, GUCA1A, GUCY1B1, H1-3, H1-8, H2AC18, H2AC6, H2AC8, H2BC1, H3-3B, H3C12, H3C6, H4C15, H4C3, H4C4, HAAO, HAND1, HAS1, HASPIN, HAVCR2, HCFC1, HCK, HCN2, HDAC2, HDAC3, HDAC7, HDAC8, HDGFL2, HERC1, HERC2, HES4, HEXIM2, HIF1A, HIP1R, HLA-A, HLA-C, HLA-DMB, HLA-DPB1, HLA-DQA1, HLA-DQB1, HLA-G, HMGA2, HMGN3, HMOX2, HNRNPL, HOXA9, HPF1, HPN, HS2ST1, HS6ST1, HSP90AB1, HSPA1A, HSPBP1, HSPD1, HTR2B, HUNK, ID3, IDH2, IDO1, IDO2, IFI16, IFIT1, IFIT1B, IFIT5, IFNA10, IFNA6, IFNG, IFNLR1, IFT20, IFT54, IFT57, IGF1, IGF1R, IGL, IGSF9B, IL12RB1, IL13, IL13RA2, IL17A, IL1A, IL1B, IL1R2, IL23A, IL4, IL4I1, IL4R, IL5, IL6, IL7, IL7R, ILRUN, IMPG2, INAVA, INCA1, INHBB, INPP5K, INS, IQGAP3, IRF7, IRF8, IRS2, IRS4, ISCU, ITGA11, ITGA2, ITGA5, ITGAE, ITGAM, ITGAV, ITGB1, ITGB1BP1, ITGB3, ITPR1, JADE1, JAG1, JAG2, JAGN1, JPH3, KALRN, KANK1, KANK4, KCNC2, KCNC4, KCND2, KCNF1, KCNIP1, KCNIP3, KCNJ3, KCNK17, KCNK3, KCNK5, KCNMB1, KCNQ1, KCTD6, KDM1A, KDM3A, KDM6A, KDR, KIAA0319, KIF13A, KIF13B, KIF18B, KIF2C, KIF4B, KIFAP3, KIFC1, KIT, KITLG, KLF15, KLF4, KLHDC2, KLHL24, KLK1, KLK3, KLK6, KRAS, KRT25, KRT9, KRTAP26-1, KRTAP4-1, KYAT3, KYNU, LARGE1, LCE7A, LCK, LCMT1, LDLRAD4, LEFTY2, LEPR, LHCGR, LHFPL5, LIMA1, LIMK1, LIMK2, LIPH, LIPI, LMO2, LOC102723407, LORICRIN, LRP4, LRP6, LRRTM3, LRSAM1, LTB4R, LYL1, LYN, M6PR, MACROH2A1, MAG, MALSU1, MAN2C1, MANBA, MAP1LC3B2, MAP2K2, MAP3K11, MAP3K13, MAP4K2, MAPK1, MAPK3, MAPK8IP2, MAPKAPK3, MARCHF10, MARCHF7, MARK1, MARK2, MBNL1, MBOAT2, MBOAT7, MBP, MC5R, MCM3, MCM3AP, MCPH1, MDC1, MECP2, MED4, MED8, MEF2C, MEGF10, MEIOSIN, MELK, METTL16, METTL8, MFSD2A, MFSD2B, MGAM, MICB, MKKS, MLLT3, MLST8, MMP14, MMP2, MMP20, MMP3, MOAP1, MRC1, MRPL21, MRPL41, MRPL45, MRPS14, MSH4, MSH5, MSRA, MSX1, MT-CO2, MT2A, MTFMT, MTFR1L, MTHFD1, MTHFD2L, MTMR2, MTMR4, MTOR, MVP, MX1, MYB, MYC, MYCBP2, MYD88, MYF5, MYLK, MYO6, MYO9B, MYRIP, MZT1, N4BP1, NAA35, NAT1, NCBP2, NCF1, NCK1, NCKAP1L, NCS1, NDEL1, NDRG3, NDUFA9, NDUFAB1, NDUFB4, NDUFB7, NDUFS6, NEDD4, NEFM, NEK7, NEU4, NEURL2, NFKB1, NFKBIA, NFKBID, NHERF1, NIPSNAP2, NLK, NLRC4, NLRP10, NLRP2, NME1, NMNAT2, NOD2, NOP2, NOP53, NOX4, NPHP3, NPIPA1, NPPC, NPS, NR1D1, NR1H4, NRCAM, NRK, NRP1, NSF, NTRK1, NTS, NUDT5, NUP153, NUP205, NUP62, NUS1, NYNRIN, OMA1, ONECUT2, OPN4, OR10G3, OR1A2, OR2AJ1, OR2G3, OR5B17, OR5L2, OR5V1, OR6C68, OR6T1, OSBPL7, OSMR, OXT, P2RY1, PADI2, PAGE4, PALM, PAN3, PAPOLA, PARD6A, PARK7, PARP6, PASD1, PATL2, PAX4, PBXIP1, PC, PCDH15, PCDH17, PCDHGB3, PCDHGC3, PCK2, PCYT1B, PDCD10, PDCD5, PDE11A, PDE12, PDE2A, PDE3A, PDE7A, PDGFB, PDGFRA, PDGFRB, PDK1, PDK2, PDK4, PDZK1, PEA15, PFKM, PGAM5, PHGDH, PIGX, PIK3C3, PIK3CG, PIM2, PIN1, PINK1, PIP4P1, PIRT, PITPNM3, PKD2, PLA2G4C, PLA2G5, PLCB1, PLCD1, PLCD3, PLCE1, PLEC, PLEKHO1, PLK1, PLPP6, PLRG1, PMF1, PMP22, PNP, POF1B, POLG, POLR2A, POLR2E, POLR2G, POLR2L, POLR3H, POU3F2, PPFIA1, PPFIA2, PPM1B, PPP1R3D, PPP1R3E, PPP3CB, PPP3CC, PPP3R2, PRAG1, PRDM15, PRDX2, PRELID1, PREX1, PRG3, PRICKLE1, PRKAB1, PRKCB, PRKCD, PRKCE, PRKDC, PRNP, PROKR2, PRPF8, PSEN1, PSMB10, PSMB3, PSMB7, PSMB9, PSMD1, PSMD12, PSMD13, PSMD3, PSMD9, PSME1, PSME4, PSMG2, PTEN, PTK2B, PTN, PTP4A2, PTPN1, PTPN11, PTPN13, PTPN23, PTPN6, PTPRM, PTPRN, PTPRN2, PUS7L, PZP, QRICH2, RAB11A, RAB13, RAB1A, RAB27B, RAB40AL, RAB5A, RAB5B, RAC1, RAC2, RAD51, RAF1, RAP1GDS1, RAP2C, RAPGEF2, RARA, RASD2, RASGEF1C, RASGRP4, RAX, RB1, RBBP4, RBFOX2, RBL2, RBMY1B, RCC2, RDX, RECQL4, REG3G, RELN, RESF1, RETREG3, RGS2, RHOA, RHOB, RHOBTB2, RHOQ, RIC1, RIGI, RIMS2, RIN2, RMI1, RNASE1, RNF139, RNF34, ROPN1, RPGR, RPGRIP1, RPGRIP1L, RPL13, RPL22L1, RPL3, RPS11, RPS19, RPS21, RPS6KA5, RPS8, RRAD, RSPO1, RTBDN, RUNX1, S1PR1, SAMD14, SAR1B, SASH3, SAXO1, SCAMP5, SCGB2A2, SCIMP, SCN1B, SCNN1D, SCNN1G, SCRIB, SCRT1, SCT, SDC2, SDE2, SDHAF2, SEC22B, SELE, SELENOK, SEMA3D, SEMA3F, SEMA6A, SEPTIN1, SERPINA5, SERPINE1, SERPINE3, SERPINF2, SERPINH1, SETD3, SETD7, SFRP5, SGF29, SGTA, SGTB, SH3GL2, SHANK3, SHH, SIGLEC15, SIMC1, SIN3A, SIRPA, SIRT1, SIX1, SIX3, SKP2, SLA, SLAIN1, SLC16A3, SLC17A9, SLC18A2, SLC18A3, SLC19A1, SLC1A3, SLC24A4, SLC25A22, SLC25A29, SLC26A4, SLC28A1, SLC28A2, SLC29A2, SLC30A1, SLC30A3, SLC32A1, SLC34A1, SLC35B3, SLC38A2, SLC4A1, SLC4A9, SLC6A19, SLC6A4, SLC6A9, SLC7A11, SLC7A2, SLC7A5, SLC7A7, SLC8A2, SLC8A3, SLC9A2, SLC9B2, SLCO4C1, SLF2, SLFN12, SLFN13, SLIT1, SMAD3, SMAD4, SMARCC1, SMARCD1, SMC1A, SMCR8, SMO, SMPD2, SMPD3, SMYD3, SNAI2, SNAPIN, SNCA, SNN, SNRNP200, SNRPD2, SNX17, SNX6, SOCS4, SORT1, SOX10, SOX8, SOX9, SPARCL1, SPATC1L, SPG21, SPHK2, SPI1, SPIDR, SPIRE2, SPNS2, SPO11, SPPL3, SPRN, SPRTN, SPTBN1, SPTLC2, SRC, SRD5A1, SREBF1, SRGN, SRPK3, SS18L1, SSNA1, SSTR4, STAC2, STAG2, STIL, STK4, STKLD1, STMN4, STX1A, SULF1, SULT1A2, SUMO1, SV2A, SYCP1, SYK, SYNDIG1, SYNGAP1, SYNGR1, SYNJ2BP, TAC4, TAF10, TAF9, TAF9B, TAFAZZIN, TALDO1, TAS2R43, TASOR, TBC1D2, TBC1D20, TBC1D8B, TBX21, TBX22, TBX6, TCP1, TCTN3, TEAD2, TEKT3, TENT5A, TERF1, TESK1, TET2, TEX261, TFDP3, TFRC, TGFA, TGFB1, TGFB2, TGFB3, TGFBR1, TGFBR2, TGFBR3, TGS1, THAP11, THBS2, THOC1, THRA, TIRAP, TLE3, TM4SF1, TMEM225, TMEM250, TMEM59, TMEM70, TMIE, TMOD3, TMOD4, TMSB4X, TMTC2, TNC, TNFAIP3, TNFSF4, TNR, TOP2B, TOR1A, TP53, TPH1, TPPP2, TPR, TPRG1L, TRAPPC12, TREM2, TRIM25, TRIM32, TRIM37, TRIM62, TRPM4, TRPV1, TSC1, TTC21B, TTC39A, TTC39C, TUBA1C, TUBB3, TUBB6, TUBGCP5, TWF1, TWIST1, TWSG1, TXK, TYROBP, UBA52, UBB, UBE2J2, UBE2N, UBE2S, UBXN1, UCP1, UCP2, UFC1, UGGT1, UIMC1, ULBP2, UNC13C, UPP2, UQCRH, USH2A, USP21, USP25, VAMP8, VASH2, VEGFA, VGF, VIPR1, VPS26B, VPS29, VPS41, VPS72, VSNL1, VTN, WBP2NL, WFDC13, WIPI2, WNT3, WNT7B, WRNIP1, WT1, WTIP, XRN1, XRN2, YBEY, YIPF6, YJEFN3, YWHAE, ZBED2, ZBP1, ZBTB20, ZBTB49, ZC3H7A, ZCWPW1, ZDHHC15, ZDHHC4, ZDHHC5, ZFHX3, ZFP36, ZFP36L2, ZFYVE26, ZMYND8, ZNF143, ZNF146, ZNF16, ZNF169, ZNF205, ZNF335, ZNF385A, ZNF441, ZNF524, ZNF572, ZP2, ZPBP2, ZPR1

Column: mmc5.xlsx-h_all_v2022_1_Hs_symbols-Unnamed_151
Genes (1280): AADAC, AANAT, ABAT, ABCA1, ABCB1, ABCB8, ABCC6, ABCG5, ABHD1, ABHD12, ABHD8, ABL1, ACBD4, ACHE, ACOD1, ACOX3, ACP5, ACR, ACSL6, ACSM2B, ACSM4, ACTA2, ACTL6B, ACTN1, ACTN2, ACTR3C, ACVR2A, ADAM20, ADAMTSL2, ADCY3, ADCY7, ADCYAP1, ADGRB1, ADIPOR1, ADORA2A, ADORA3, ADRA1A, ADRA2A, ADRA2B, ADRA2C, AFDN, AGBL2, AGTR1, AIM2, AKR1B1, AKR1B15, AKT1, ALK, ALKAL1, ALKBH8, ALPK2, ANAPC13, ANXA1, AP1B1, AP1G1, AP2S1, AP3B1, APC, APEH, APLF, APLNR, APOA1, APOB, APOBEC3H, APOC1, APOE, APRT, APTX, AQP4, ARF4, ARFIP1, ARHGAP21, ARHGAP35, ARHGAP44, ARHGAP45, ARHGEF7, ARL4D, ARL8A, ARNT, ARX, AS3MT, ASB1, ASB17, ASCC1, ASIP, ASPA, ASS1, ASXL2, ATAT1, ATF3, ATF4, ATF5, ATM, ATOH7, ATP13A3, ATP1A4, ATP1B4, ATP5F1E, ATP5IF1, ATP5MK, ATP6V0A2, ATP6V0D1, ATP6V0E1, ATP6V0E2, ATP8B1, ATRX, ATXN7, AVP, AVPR1A, AXL, AZU1, B2M, BABAM2, BAD, BAIAP2L2, BBS7, BCL3, BCL6, BDH2, BHLHA15, BICC1, BICD1, BID, BIRC3, BLM, BLOC1S5, BMP4, BMP6, BORCS5, BRIP1, BRSK2, BSG, BTG2, C1QTNF12, C9orf72, CA2, CACNA1B, CACNA1C, CACNA1D, CACNB1, CACNB4, CACNG8, CALCR, CALM3, CAMSAP2, CAMSAP3, CANX, CAPN3, CARD10, CARD16, CASP2, CASP5, CAV1, CAV2, CAV3, CBFA2T2, CBLB, CBLL1, CCDC136, CCDC47, CCDC88A, CCDC88B, CCL13, CCL19, CCL2, CCL20, CCL25, CCL28, CCL3L1, CCND1, CCNO, CCP110, CCR2, CCR8, CCRL2, CCS, CD200R1, CD28, CD2AP, CD300A, CD300LF, CD46, CD81, CD9, CDC42BPG, CDK1, CDK2, CDK5R1, CEACAM1, CEACAM20, CELA1, CENPH, CENPI, CEP131, CEP57L1, CFAP100, CFAP418, CFAP58, CFLAR, CH25H, CHADL, CHD9, CHML, CHMP4C, CHMP5, CHP1, CHRNA5, CHSY1, CHUK, CISD1, CKS2, CLCC1, CLIC2, CLIP3, CLN5, CLN8, CLTC, CMTM5, CMTM6, CNGA4, CNN2, CNNM3, CNOT6, CNOT7, CNTN1, COL28A1, COL4A1, COL4A3, COL5A3, COL9A3, COLEC11, COQ9, COX6A1, COX8A, CPE, CPEB2, CPLX3, CRHBP, CRK, CRKL, CRLF1, CRLF2, CROT, CRP, CRY1, CRYGC, CSH2, CSK, CSNK2A1, CSNK2A2, CST4, CTF1, CTH, CTPS2, CTRC, CTSL, CUL1, CUL4A, CXCL10, CXCL12, CXCL9, CYBB, CYC1, CYP27B1, CYP2C19, CYP2E1, CYP2R1, CYP4F11, CYRIB, CYTH1, DAB1, DAB2, DACT2, DAG1, DAPK1, DAZL, DBN1, DCTN1, DCTN5, DCXR, DDRGK1, DDX23, DDX3X, DDX49, DEFA4, DEFA5, DEFB118, DENND1A, DENND2B, DIAPH1, DICER1, DIDO1, DISC1, DISP1, DLG3, DLG5, DLL4, DLX5, DMRTC2, DNAAF5, DNAH17, DNAI1, DNAJB12, DNAJC13, DNAJC19, DNM3, DNMT1, DOCK1, DPF2, DPH3, DPY19L2, DRAM2, DRC9, DRD2, DRD3, DSC2, DSCAM, DTNB, DTNBP1, DUOX1, DUSP16, DUSP3, DYDC2, DYNAP, DYNLRB1, DYRK1A, ECM1, EDN1, EDN3, EFNA5, EFNB2, EGF, EGFR, EGR4, EHMT2, EIF2AK1, EIF2AK4, EIF3F, EIF4A3, EIF4E, ELK1, ELL3, ELMO1, ELMOD1, ELMOD2, ELOVL4, EMC6, EME1, EMP2, EN2, ENKD1, ENPP3, ENTHD1, ENTPD1, EPHA2, EPHA4, EPHA7, EPHB3, EPHB4, EPM2AIP1, EPS8, ERBB2, ESYT1, ESYT3, ETFDH, ETNK2, EXOC3L1, EXOSC6, EZR, F11R, F2R, F3, FABP4, FABP6, FAIM2, FAM161A, FANCM, FAS, FASLG, FBF1, FBLL1, FBLN2, FBXL14, FBXL4, FBXO15, FBXO4, FBXW8, FDX1, FDXR, FER, FERMT1, FGA, FGF17, FGF21, FGF5, FGFR4, FGR, FLG, FLT1, FMNL2, FN1, FNDC4, FOXA1, FOXC2, FOXN3, FOXO3, FOXP1, FRMD6, FSD1, FSIP2, FUS, FXYD1, FYN, FZD5, G3BP2, GABARAPL2, GABRA2, GABRA4, GAK, GALNS, GALNT17, GANAB, GAPDH, GAR1, GAS2L2, GATA5, GATA6, GCLM, GDE1, GDI1, GEM, GFER, GFM2, GFUS, GIT1, GJA3, GJB2, GLA, GLB1, GLRA1, GLRB, GMPS, GNA11, GNA14, GNAI1, GNAT3, GNMT, GOLGA8T, GOSR1, GOSR2, GPC3, GPD1L, GPER1, GPHRB, GPIHBP1, GPSM2, GPX1, GRHL2, GRHL3, GRIK5, GRIN1, GRIN2A, GRIN2D, GRM5, GRN, GSK3B, GSN, GSTM1, GSTM2, GSTM3, GSTO1, GTF2A2, GUCY2C, GXYLT1, GYG1, H1-4, H2AC19, H2BC1, H2BC4, H2BC7, H3C11, H3C7, H4C11, H4C14, H4C4, H4C6, H4C8, HACD2, HAND1, HAS2, HAUS2, HAUS5, HBE1, HCFC1, HCFC2, HDAC1, HDAC9, HDDC2, HDGFL2, HDX, HEATR1, HES1, HEY2, HFE, HFM1, HGF, HIF1A, HIGD2A, HIGD2B, HIP1, HIRA, HLA-B, HLA-DOA, HLA-DPA1, HLA-DQA2, HLA-DQB1, HLA-DQB2, HLX, HMGA1, HMOX1, HOOK3, HOXB7, HRH1, HSPA1B, HSPA2, HTR1A, HTR2A, HTR2C, HTR5A, HTRA1, HYAL1, IARS1, ID2, IDH1, IDI2, IFNA13, IFNA2, IFNA7, IFRD1, IFT70A, IFT80, IGFBP4, IGFBP7, IGLL1, IHH, IHO1, IKBKB, IKBKG, IL10, IL13, IL13RA1, IL17RC, IL18, IL1B, IL20, IL26, IL4, IL4I1, IL4R, IL5, IL6R, IL7R, IMMP1L, INCA1, INHBA, INSIG1, INSIG2, INVS, IPO5, IQANK1, IQGAP1, ISL1, ITCH, ITGA2B, ITGA8, ITGAL, ITGAV, ITGB1, ITGB2, ITGB3, ITGB5, ITGB8, ITIH2, ITPR1, ITPR2, ITSN1, JAG1, JCAD, JMJD7-PLA2G4B, JUP, KAT2B, KATNAL2, KCNC1, KCND1, KCND3, KCNE1, KCNG1, KCNG3, KCNH1, KCNH7, KCNJ4, KCNJ8, KCNK6, KCNN2, KCTD5, KDM2B, KDR, KIF14, KIF1B, KIF20B, KISS1, KLF10, KLHL31, KLK2, KMT2A, KMT2E, KMT5B, KRT10, KRT19, KRT77, KRT83, LAD1, LASP1, LATS2, LCA5, LCA5L, LCK, LCN2, LELP1, LEMD3, LHX2, LIG4, LIN54, LIPG, LMNA, LMO4, LOC102724971, LOXL4, LPAR1, LPIN1, LRAT, LRFN4, LRP2, LRRC55, LRRC8D, LRRFIP1, LYN, LYPD6, MACF1, MAD1L1, MAFA, MAGI2, MAN1A1, MAP1B, MAP1LC3B, MAP1LC3B2, MAP1S, MAP2K6, MAP3K3, MAP3K5, MAPK1, MAPK14, MAPK3, MARCHF7, MARK3, MASP1, MBD4, MBTPS1, MC4R, MCM4, MDK, MED8, MEF2C, MEIOC, MEIS2, METTL5, MFAP5, MGAT4A, MGRN1, MIB2, MIEN1, MINAR1, MINDY4, MIOS, MISP, MLH1, MMP12, MMP21, MMP9, MOV10L1, MPC2, MPP1, MRC1, MRPL11, MRPL36, MRPS25, MRPS28, MSH5, MSTN, MSX2, MT-CO3, MT3, MT4, MTHFR, MTMR14, MTMR4, MTMR8, MTSS1, MUS81, MX2, MXD1, MYBL2, MYF6, MYH9, MYO7A, MYOC, MYOZ1, MYSM1, NACC2, NAF1, NAT10, NAV3, NBN, NCAM1, NCAPH2, NCF1, NCOA3, NCOR2, NDEL1, NDST3, NDUFB1, NDUFB5, NDUFS8, NDUFV1, NECTIN4, NEDD4, NEDD4L, NEFH, NEFL, NEMF, NEURL1, NF1, NFASC, NFIA, NFIL3, NGFR, NIBAN1, NLK, NMD3, NME2, NOC2L, NOG, NOS1, NOS2, NOSTRIN, NOTCH1, NPAS1, NPNT, NPPA, NPR1, NPS, NPSR1, NPTN, NR0B1, NR1D1, NR1H4, NR3C1, NR3C2, NRG1, NTN5, NTSR1, NUDT17, NUF2, NUP62, NUP85, OAT, OCRL, OCSTAMP, ODAD2, ODAM, ODF2L, OGT, OIT3, OLA1, OOEP, OPRD1, OPRK1, OR10G2, OR14L1, OR2F1, OR2G2, OR2M5, OR5B21, OR5K1, OR5T2, OR8B4, OSBP2, OSBPL2, OSBPL8, OSGEPL1, OXT, OXTR, P2RY4, PAICS, PAQR4, PAQR7, PARD6G, PARK7, PARP1, PARP14, PARPBP, PATL1, PATL2, PBRM1, PCDHGB2, PCID2, PCK2, PCNT, PDE3A, PDE4B, PDK2, PDK4, PDX1, PECAM1, PELI1, PER2, PF4, PFKM, PFKP, PGA5, PGLYRP1, PHACTR1, PHLDB2, PICALM, PIGG, PIGN, PIGP, PIH1D1, PIK3CG, PIK3R4, PIKFYVE, PKHD1, PKHD1L1, PLA2G1B, PLA2G4A, PLCG2, PLEK, PLPPR3, PLPPR5, PLS1, PLXND1, PMF1, PML, PMM1, POLD4, POLH, POLRMT, POM121L2, POR, PPARA, PPARG, PPFIA1, PPM1B, PPM1N, PPP1R11, PPP2CA, PPP2R1B, PPP3CA, PPP4R2, PPP5C, PRAME, PRDX6, PREB, PRELID1, PRKAB2, PRKACA, PRKCH, PRKCQ, PRND, PROK2, PRORP, PRRC2C, PRSS8, PRX, PSEN1, PSMA2, PSMA5, PSMB11, PSMB3, PSMD2, PSMD3, PSMD6, PSMD7, PSME3, PTCRA, PTGER4, PTK6, PTPN14, PTPN2, PTPN6, PTPRA, PTPRC, PTPRD, PTRH2, PXN, PYCARD, QSOX2, R3HDML, RAB13, RAB29, RAB3A, RAB3GAP1, RAB3GAP2, RAB8B, RABGEF1, RAC1, RACK1, RAD23A, RAD51C, RADX, RAF1, RANBP1, RANBP2, RARA, RARG, RARRES2, RASAL3, RASGRF1, RB1, RBBP7, RBFOX2, RBMXL2, RBMY1J, RBPJ, RBX1, RC3H2, RCC1L, RCSD1, RDH16, RELB, REN, RFX5, RGN, RGP1, RGS4, RHOA, RHOB, RHOF, RIDA, RIGI, RIPOR2, RMDN2, RNASE2, RNASEK, RNF10, RNF144B, RNF6, ROCK2, ROR2, RORA, RPL13A, RPL15, RPL41, RPP30, RPS26, RPS29, RPS4Y2, RPS6KB1, RPS7, RPS9, RTEL1, RUNX1, S100A12, S100A7, SAMD4A, SAPCD2, SAR1B, SARM1, SBNO1, SCARB1, SCN2A, SCNN1G, SCRIB, SCTR, SDC4, SDCBP, SDE2, SEC13, SEC24C, SEC61A1, SEMA3E, SEMA3G, SEMA5A, SEMA7A, SENP1, SERPINA5, SERPING1, SETX, SF1, SFRP1, SFRP4, SFXN2, SGSM3, SH2B1, SH3BP1, SH3BP4, SH3RF3, SHANK3, SHC1, SHH, SHTN1, SIK1, SIK2, SIN3A, SIN3B, SIRT2, SIRT6, SIX3, SKI, SLAMF1, SLC10A7, SLC17A5, SLC18A1, SLC1A1, SLC1A2, SLC20A1, SLC22A1, SLC22A4, SLC24A4, SLC25A14, SLC25A6, SLC26A6, SLC28A1, SLC2A1, SLC2A13, SLC30A1, SLC35C1, SLC37A1, SLC39A8, SLC44A1, SLC44A3, SLC44A4, SLC4A1, SLC4A10, SLC4A2, SLC51B, SLC60A2, SLC6A17, SLC6A5, SLC7A11, SLC7A6, SLC7A9, SLC8A1, SLC9A1, SLC9A3, SLC9B1, SLCO2A1, SLIT2, SLITRK1, SMAD2, SMAD4, SMAD6, SMAD7, SMARCAD1, SMARCC2, SMARCD2, SMO, SMPD1, SMPD3, SMUG1, SMURF1, SNAI1, SNAI2, SNCA, SNCG, SNPH, SNRNP48, SNRNP70, SNRPD3, SNX18, SOCS4, SOCS6, SOD2, SORD, SORL1, SOX14, SOX4, SP100, SPACA3, SPAST, SPC24, SPG11, SPI1, SPON1, SPTBN2, SPTLC2, SRC, SRD5A2, SREBF1, SRPX2, SSTR5, ST3GAL5, STAR, STAT3, STAU2, STBD1, STH, STING1, STOM, STOX1, STRC, STX3, SUCNR1, SUFU, SULF2, SULT1A1, SUMO3, SUN2, SUPT16H, SUSD4, SUZ12, SYF2, SYK, SYT6, TAF12, TAF2, TAF5L, TAF8, TARBP2, TAS2R31, TBC1D24, TBL3, TBX18, TBX2, TCAF1, TCERG1, TCP1, TCTN2, TDRD10, TDRD9, TEK, TENM2, TENT5B, TENT5D, TERF1, TERF2, TERF2IP, TESK1, TEX14, TFDP1, TGFB1, TGFB3, TGFBR3, THBS1, THG1L, THOC5, TICAM2, TKFC, TLE4, TLR2, TLR5, TMED5, TMEM100, TMEM116, TMEM131L, TMEM175, TMEM266, TMEM64, TMEM9, TMOD2, TMOD3, TMPRSS2, TMTC3, TNFAIP1, TNFRSF11A, TNFRSF13B, TNFRSF1B, TNFSF4, TNFSF9, TNIK, TNIP1, TNIP2, TOLLIP, TP53, TP53INP2, TPR, TPX2, TRABD2A, TRAF2, TRAF6, TRAPPC2, TRIAP1, TRIM27, TRIM56, TRIM62, TRIM8, TRIML1, TRMT10B, TRMT1L, TRPC1, TRPV1, TSKU, TSPO, TSR1, TTC21B, TTC36, TTC8, TTK, TTLL8, TUBA1A, TUBA4B, TUBB, TUBB8, TYK2, TYROBP, U2AF1L4, UBA52, UBB, UBE2V1, UBE2Z, UCN, UGT2B4, ULBP1, UNG, USP17L2, USP33, USP45, UTY, VAMP4, VAMP8, VAPA, VASP, VAV2, VCX, VEGFA, VEGFD, VPS11, VPS54, VSNL1, VSTM2L, WAC, WBP2, WDPCP, WDR48, WDR62, WDR77, WDTC1, WFIKKN2, WIPF1, WLS, WNT10B, WNT16, WNT3A, WNT5A, WNT5B, WWOX, WWTR1, XBP1, XPR1, XXYLT1, YIPF1, YWHAG, YWHAH, ZBTB46, ZC3H7B, ZDHHC21, ZFP36, ZFPM2, ZFYVE1, ZNF207, ZNF257, ZNF304, ZNF365, ZNF491, ZNF750, ZNF784, ZNF830, ZP3, ZPR1, ZRANB3

Column: mmc5.xlsx-h_all_v2022_1_Hs_symbols-Unnamed_152
Genes (1269): ABAT, ABCB1, ABCB10, ABCB4, ABCC1, ABCC8, ABCD1, ABCG8, ABL1, ACADVL, ACAT1, ACE, ACE2, ACOT1, ACOX1, ACP6, ACSBG1, ACTB, ACTL6A, ACTN3, ACTR1A, ACTR8, ACVR1B, ACVR1C, ADAD2, ADAM18, ADAMTS1, ADAMTS14, ADCY4, ADCY6, ADH4, ADIPOQ, ADRA2C, ADRB2, AEBP1, AGAP2, AGBL4, AGER, AGO1, AGT, AHCTF1, AIF1, AIM2, AKR1D1, AKT1, AKTIP, ALDH3A2, ALG1L2, ALK, ALKAL2, ALMS1, ALPK2, ALPL, AMACR, ANAPC7, ANKH, ANO6, ANXA2, ANXA3, AP2M1, APBA1, APC, APEX1, APLNR, APOA2, APOA5, APOBEC3D, APOC1, APOC2, APOC3, APP, ARAP1, AREG, ARF5, ARF6, ARHGAP29, ARHGAP30, ARHGAP4, ARHGAP45, ARHGEF11, ARHGEF15, ARHGEF25, ARID1B, ARID4B, ARL13B, ARL6IP1, ARMC10, ARRB2, ARRDC3, ASAP3, ASPH, ASS1, ATF4, ATG12, ATG16L1, ATM, ATOX1, ATP1A2, ATP1B1, ATP5PF, ATP6V1E2, ATRIP, AXL, BAG1, BARD1, BCL10, BCL2, BCL2L1, BICD2, BIN1, BIRC5, BLOC1S5, BLTP1, BMAL1, BMP1, BMP2, BMP4, BMP6, BMP8A, BMPER, BMS1, BPNT2, BRAF, BRCA1, BRD1, BRD7, BRPF3, C15orf62, C2CD2L, C2CD3, CACNA1C, CACNA1I, CACNA2D1, CACNG1, CACNG7, CALB1, CALHM3, CAMK2G, CAMSAP1, CASP2, CASR, CAV1, CAV3, CBL, CBLC, CBR4, CBX3, CCL14, CCL21, CCL3, CCL4, CCN1, CCNB1, CCND2, CCNF, CCNY, CCR1, CCR2, CCR7, CCSAP, CCT8L2, CD200, CD36, CD63, CD79B, CD80, CD81, CDC14C, CDCA3, CDH1, CDH13, CDK1, CDK5RAP3, CDKN1A, CDR2, CDY1B, CEBPB, CELA1, CELSR1, CENPP, CERS3, CFAP58, CFAP70, CFD, CHD1L, CHEK1, CHMP2A, CHMP7, CHP1, CHRDL1, CHRNA5, CHST15, CIDEB, CKM, CLCN5, CLDN4, CLEC3B, CLEC4C, CLEC9A, CLIC1, CLIC3, CLN8, CMTM8, CMTR1, CNGA2, CNN2, CNN3, CNNM1, CNOT6L, CNTN2, CNTNAP1, COL1A1, COL4A2, COL9A1, COP1, COPA, COX15, COX6A2, COX7B2, CREB1, CRHR1, CRYAB, CRYGD, CSDE1, CSHL1, CSK, CSNK1A1, CSNK1D, CST5, CTCFL, CTDP1, CTNNA1, CTSH, CTTN, CUL3, CUL7, CUX2, CX3CL1, CX3CR1, CXCL11, CXCR4, CYBRD1, CYP2B6, CYP2F1, CYP4F22, CYP7B1, DAAM2, DAB2, DACT1, DAG1, DAPK1, DAPK3, DAW1, DAXX, DBF4, DCC, DCN, DCTD, DDB1, DDT, DDX1, DDX3X, DDX5, DEFA5, DERL1, DEUP1, DGKQ, DHX36, DHX58, DHX9, DIAPH1, DIAPH2, DICER1, DLG4, DLL1, DLL4, DLX6, DMAP1, DMC1, DNA2, DNAAF4, DNAH11, DNAJA1, DNAJB13, DNAJB2, DNAJB9, DNAJC2, DNAJC3, DNAJC5, DNMT3A, DOCK11, DOT1L, DRAXIN, DRC1, DRC2, DRC8, DRD1, DRD3, DRD4, DRD5, DRG1, DROSHA, DSC3, DSP, DTX1, DUSP12, DUSP15, DUSP22, DYNLL1, DYNLL2, E2F7, E2F8, EBAG9, ECE1, ECM1, ECT2, EDN1, EDN3, EDNRA, EEA1, EFEMP2, EFNA2, EFNB1, EFNB3, EFR3B, EGFR, EIF2AK2, EIF2AK4, EIF3D, EIF3G, EIF4EBP1, EIF4G1, ELAVL1, ELF2, ELK3, ELOC, ELP6, EMD, ENDOD1, ENO1, ENPP1, EOGT, EPB41L5, EPG5, EPHA3, EPHA5, EPHA7, EPHB2, EPHB4, EPS8L3, ERAP2, ERBB2, ERCC2, ERCC5, ERMP1, ERO1A, ERP44, ERRFI1, ESYT3, ETAA1, EXOC4, EZR, F2, F2RL1, F7, FABP7, FAF1, FAM161A, FAM162A, FANCA, FBN1, FBXL16, FBXO11, FBXO22, FBXO3, FBXO42, FBXW11, FBXW7, FCGR2B, FES, FGB, FGF10, FGF13, FGF16, FGF18, FGF2, FGF6, FGF8, FGFBP1, FITM2, FKBP1A, FLNA, FLT4, FMR1, FOSL1, FOXA2, FOXF1, FOXJ1, FOXK2, FOXQ1, FRG1, FRK, FRMD4A, FSCN1, FSTL4, FTMT, FTO, FUZ, FXN, FZD2, FZD7, FZD9, G6PC3, GABARAP, GABRA5, GAL, GALNT10, GALNTL6, GBA1, GBF1, GCDH, GCNT2, GCNT4, GDF9, GDPD3, GFAP, GFI1, GH1, GIP, GJA4, GJB3, GJC2, GJD2, GLDC, GLIS3, GLRA2, GLRB, GNAI2, GNAQ, GNAS, GNAT3, GOLGA7, GOLGA8K, GOLM2, GPD1L, GPER1, GPM6A, GPR139, GPR3, GPR37L1, GPSM2, GRIA1, GRIK1, GRIN2A, GRIN2B, GRIN3A, GRINA, GRIP1, GRM2, GSTM2, GSTM4, GSTP1, GTF2A1, GTF2B, GTF2I, GTSE1, GUCA1B, GUCY2F, GZMH, H1-5, H2AC25, H2BC1, H2BC11, H2BC18, H2BC7, H3C13, H3C4, H3C7, H3C8, H4C12, H4C15, H4C2, HAND1, HBA1, HBG1, HCK, HCN2, HCRT, HDAC2, HDAC3, HEXIM1, HGF, HGS, HIF1A, HLA-DOB, HLA-DPB1, HLA-DQB1, HLA-DRA, HLA-DRB1, HLA-F, HMCES, HMGB1, HMX2, HNRNPA1, HORMAD1, HOXB8, HRAS, HSD11B2, HSD17B12, HSD17B6, HSPB3, HSPE1, HTR1F, HTR3A, HTR6, HTRA2, HTT, HYAL2, IBSP, ICOS, ID1, IDH1, IDI1, IDUA, IFI16, IFNA14, IFNA8, IFNB1, IFNG, IFT140, IFT172, IFT38, IFT56, IFT74, IGF1, IGSF3, IKBKG, IL10, IL12A, IL15, IL1B, IL20RB, IL21, IL23A, IL23R, IL26, IL36B, IL6, IL6ST, IL7, ILF2, ILKAP, IMMP1L, INPP5K, INS, INSIG2, INSR, INTU, IPO11, IRAK1, IRF4, ISM1, ITGA3, ITGA6, ITGAM, ITGB1, ITPR1, ITPR2, ITPR3, JAKMIP1, JMY, JPH2, KCNA1, KCNAB1, KCNB1, KCNB2, KCND2, KCNE2, KCNJ5, KCNK7, KCNN4, KCNQ1, KCTD13, KIAA0753, KIF13A, KIF4A, KIRREL3, KITLG, KL, KLHDC1, KLHL15, KLHL22, KLK10, KLKB1, KMT2A, KMT5C, KNG1, KPNB1, KRT1, KRT16, KRT20, KRT84, KRTAP13-1, L1CAM, LBH, LDHA, LDOC1, LEO1, LEP, LGALS9, LHCGR, LHX3, LIPG, LIPH, LMO4, LMOD1, LPGAT1, LRAT, LRFN3, LRG1, LRP1, LRP10, LRP4, LRRK2, LRRTM2, LTO1, LXN, LYPD1, LYST, MACF1, MAD1L1, MAD2L1, MAFA, MAG, MAGI2, MAP1S, MAP2K5, MAP3K3, MAP3K7, MAP4K2, MAP4K3, MAPK11, MAPK14, MAPK3, MAPK8, MAPK8IP2, MAPK8IP3, MAPKAP1, MB, MBD2, MBL2, MBP, MCCC1, MCM3AP, MCM5, MCU, MEAK7, MECP2, MED1, MEIS3, MEOX2, METTL14, MFGE8, MFRP, MGAT3, MGAT4D, MIA3, MIF, MIPEP, MKRN2, MLYCD, MMP23B, MMP8, MMP9, MOB3C, MOV10, MPC1, MPZL2, MR1, MRAS, MRM1, MRPL34, MRPL43, MRPL53, MRPS18B, MS4A3, MSL1, MSR1, MSX1, MT-CYB, MT3, MTCL2, MTMR2, MTMR7, MTRFR, MUL1, MX1, MYBL1, MYC, MYD88, MYLK4, MYMK, MYO1C, MYO1G, MYOC, MYRIP, NAGLU, NAPRT, NCBP2L, NCK2, NCKAP5L, NDEL1, NDNF, NDUFA11, NDUFB6, NDUFB8, NDUFS7, NDUFV2, NEFL, NEK1, NF1, NFATC2, NFKB2, NFX1, NGDN, NHERF1, NHP2, NIPBL, NKX2-1, NKX2-5, NKX3-2, NLE1, NLGN2, NLRC3, NLRP1, NME3, NMT2, NOD2, NOG, NOL3, NOS3, NOTCH1, NOTUM, NOX1, NPC1, NPHP3, NPHS1, NPPB, NPR3, NR2F1, NR4A1, NR4A2, NRK, NRN1L, NRP2, NRXN1, NSMCE2, NSMCE3, NSMCE4A, NTN1, NTSR2, NUAK2, NUFIP1, NUP62, NUP93, NUPR2, NUS1, NYAP1, OBSL1, OGDH, OLAH, ONECUT1, OPCML, OPHN1, OR10H2, OR2A4, OR2B11, OR2B6, OR2M3, OR52E2, OR5A2, OR5H1, OR6T1, OSBP, OSR1, OSR2, OTC, OTOP1, P2RX4, P2RY6, PAFAH1B1, PAK2, PAX8, PBK, PC, PCDH12, PCDH17, PCDHGB1, PDE4D, PDGFRA, PDGFRB, PDHA1, PDSS2, PDZD2, PEF1, PEX6, PF4V1, PFAS, PGLYRP2, PHETA2, PHF10, PI15, PICALM, PIGM, PIGR, PIGT, PIK3C3, PIK3CA, PIM1, PIP4K2C, PIRT, PIWIL2, PKD2, PKD2L1, PKN1, PLA2G2C, PLA2G5, PLA2R1, PLB1, PLCB2, PLCE1, PLCG1, PLD1, PLEKHA8, PLPP4, PML, PNPLA5, POFUT1, POLE, POLR3H, POMC, PON3, POU4F2, POU5F1, PPARG, PPCDC, PPIA, PPP1CA, PPP1R42, PPP1R9B, PPP2CA, PPP2CB, PPP2R1A, PPP3CB, PPP3R1, PPP6C, PRAF2, PRAP1, PRC1, PRDM16, PRIM1, PRKACB, PRKAG1, PRKAG2, PRKAR1B, PRKCE, PRKCG, PRKCI, PRKG1, PROK2, PSD4, PSEN1, PSENEN, PSMA1, PSMB11, PSMD10, PSMD11, PSMD14, PSMD2, PSMD7, PSMF1, PSPC1, PTEN, PTGFR, PTPN11, PTPN6, PTPRH, PTPRN, PTPRO, PUS3, PVALEF, PWWP2A, PXDN, PYCARD, PYCR1, PYGO1, PYY, QKI, QRICH1, RAB27A, RAB38, RAB40A, RAB5A, RAB5C, RAB7A, RAC2, RACGAP1, RAD1, RAD23B, RAD51B, RAF1, RALGPS2, RANGRF, RAP1A, RAP2A, RASGRF2, RB1, RBFOX1, RBM14, RBM4, RBM42, RBMS3, RBP4, RBPJL, RC3H1, RDX, REG3G, RELB, RELN, RFT1, RFXAP, RGS19, RHOA, RHOBTB1, RHOC, RHOH, RHPN1, RHPN2, RIF1, RIMS3, RING1, RIPK2, RIT2, RNASE10, RNF213, RNF4, RNF6, RNPS1, ROCK2, RORA, RORC, RPL10L, RPL11, RPL37A, RPL9, RPP38, RPS10, RPS2, RPS28, RPS4Y1, RPSA, RRP9, RTN2, RUFY1, RUNX1, RUNX3, RYK, S100A8, S1PR2, SAAL1, SARM1, SATB2, SCARB2, SCN2B, SCNN1A, SCRIB, SDCBP, SDHC, SEC16A, SEC16B, SEMA4A, SEMA6A, SERPINB4, SESN2, SESTD1, SET, SETD5, SETDB2, SETX, SFN, SFRP2, SGO2, SGPP2, SH3BP1, SH3GL2, SH3KBP1, SHANK3, SHARPIN, SHC1, SHPRH, SHQ1, SIN3A, SIRT2, SIX5, SKA2, SKP1, SLAMF1, SLC13A2, SLC16A7, SLC17A7, SLC18A2, SLC1A5, SLC20A2, SLC22A2, SLC22A3, SLC24A1, SLC25A1, SLC25A20, SLC25A22, SLC25A4, SLC26A5, SLC28A3, SLC2A1, SLC2A10, SLC2A12, SLC34A1, SLC37A2, SLC38A2, SLC38A7, SLC39A14, SLC45A2, SLC5A1, SLC67A1, SLC6A19, SLC7A8, SLC8A3, SLC9A4, SLC9A5, SLC9B1, SLCO1C1, SLPI, SLX1A, SMAD3, SMAD7, SMARCD1, SMARCD3, SMCHD1, SMG1, SMN1, SMURF2, SNAI1, SNAP23, SNAP25, SNAPIN, SNRPE, SNTA1, SOCS7, SOD1, SOHLH1, SOS1, SOX10, SOX5, SOX9, SP1, SPAG1, SPC24, SPC25, SPHK1, SPHK2, SPI1, SPNS2, SPO11, SPON2, SPP1, SPPL2C, SPRED1, SPRED2, SPRR2E, SRC, SRD5A1, SREBF2, SRF, SS18, SSB, ST8SIA3, STAG1, STAP1, STAT1, STAT5A, STIMATE, STING1, STK38, STT3B, STX16, STX4, STYXL1, SULT1A3, SULT1C4, SUMO2, SVIL, SVIP, SYNCRIP, SYNE1, SYNPR, SYPL2, SYT2, SYT3, SYT5, TAB2, TACR2, TAF13, TAF4, TAF7, TAF7L, TAL1, TANC2, TAP1, TAS1R2, TAS2R45, TBC1D1, TBC1D14, TBC1D24, TBP, TBX5, TCAF2, TCP11, TDRD9, TENT5C, TEP1, TERT, TGFBR1, TGFBR2, TGFBR3, TH, THBS1, TIFAB, TIMELESS, TIMM22, TIMP2, TINAG, TIPRL, TLR9, TMED7, TMEFF2, TMEM100, TMEM230, TMEM237, TMEM266, TMEM59, TMEM59L, TMEM87B, TMOD2, TMOD4, TMSB4X, TMSB4Y, TNF, TNFAIP3, TNFAIP6, TNFRSF4, TNIK, TNKS, TP53, TP53BP1, TP53TG5, TPBG, TPD52L1, TPO, TRAF5, TRAK1, TREM2, TRIM21, TRMT5, TRMT61B, TRPC3, TRPC5, TRPM2, TRPV4, TSG101, TSPO, TSSK4, TTBK2, TTLL2, TTLL5, TUBA1A, TUBA1C, TUBB2B, TUBG2, TUT4, TWIST2, TXNL4A, TXNRD1, TYROBP, UBA52, UBA6, UBB, UBE2K, UBE2N, UBE2Q1, UBXN7, UCN2, UGT1A1, UGT2B7, UPP1, UQCR10, UQCRB, USP26, USP39, USP48, USP9X, UXT, VAV1, VAX2, VDAC1, VEGFA, VEGFB, VEGFC, VEGFD, VHL, VMA22, VPS28, VPS37A, VTA1, VWC2, WASHC2C, WBP2, WDR48, WDR81, WDTC1, WEE1, WFIKKN2, WFS1, WNT10B, WNT11, WNT5A, WNT7A, WRAP53, WTIP, WWC1, WWOX, XIAP, XK, XPOT, XRCC3, XRCC4, XRN1, YTHDC1, YTHDF2, YWHAH, YWHAZ, ZBTB20, ZCWPW1, ZDHHC15, ZDHHC8, ZEB2, ZFAND6, ZFP57, ZFP92, ZHX1, ZIC3, ZNF16, ZNF365, ZNF431, ZNF440, ZNF653, ZNF683, ZNF692, ZNF703, ZNF804A, ZZEF1
